Gene lists read by software from the paper's tables and supplementary files (Rummagene). Names were converted to human gene symbols, whatever the organism studied; row order is not kept.

Genes (20): BRD3, BUB1, BUB1B, CAMK2B, CDC7, CDK2, CDK4, CDK5R1, CSNK1E, DTYMK, FYN, ID1, NEK2, NLK, PBK, PRKD3, STK25, SYK, TLK2, TTK
Column: 1752-0509-7-S5-S1-S6.xls-Table_S5-SSHN_kinase_hubs-Gene_information
Caption: the greatest translational value. There were 20 kinases contained in the SSHN (Additional file **6**)  Additional file 6Kinase hubs of SSHN. This table shows expression values for twenty kinase genes (identified by WGCNA analysis) enriched in SSHN across various datasets. RNAseq data shows comparisons of differential expression of SCLC versus normal lung and associated statistics such as p-value and False discovery rates (FDR). Shotgun proteomic data denotes the comparison of rate ratios (obtained from Shotgun data, see Materials and methods) of SCLC versus normal bronchiolar epithelium and SCLC versus normal alveolar epithelium  Click here for file

Genes (284): ACAA2, ACLY, ACOT7, ACP1, AGO1, ALKBH1, APEX1, APLP1, APMAP, ASCL1, ASNS, ATP8A2, ATRX, B4GALT2, BAZ1B, BEX3, BRCA1, BRD3, BUB1, BUB1B, CACNA1A, CAMK2B, CASP8AP2, CBFA2T2, CBX1, CBX3, CBX5, CCNB1IP1, CCNB2, CCNE2, CDC20, CDC25A, CDC25B, CDC25C, CDC7, CDH2, CDK2, CDK2AP1, CDK4, CDK5R1, CDKN2A, CELSR3, CENPA, CENPE, CENPF, CHGB, CLDND1, CNOT7, COCH, COPS3, COTL1, COX7A2L, CPSF1, CSNK1E, CTPS1, CXADR, CXXC1, DBN1, DDX11, DEK, DHX9, DKC1, DLK1, DLL3, DMTF1, DTYMK, DUS1L, DVL3, EDC4, ENO2, ENOPH1, EPB41L3, ESPL1, EXOSC5, EZH2, FADS1, FANCA, FANCG, FBXO5, FEN1, FGF9, FKBP3, FMR1, FOXG1, FOXK2, FYN, FZD3, GDI1, GINS2, GLDC, GLMN, GMFB, GMNN, GNB1, GPSM2, GRP, GTPBP2, GUSB, H1-10, H2AZ1, HCFC1, HDAC2, HDAC4, HDGF, HDGFL3, HMGB3, HMGN2, HNRNPA2B1, HNRNPDL, HNRNPR, HOXB7, HS2ST1, HSPA13, IARS1, ID1, ID4, IFRD1, IL17RB, ILF2, INA, INSM1, IPO5, ISL1, ITGB3BP, KHDRBS1, KIF11, KIF15, KIF2C, KIF4A, KIF5C, KPTN, LHX2, LMNB1, LSM2, LSM4, LSM7, MACROH2A1, MAD2L1, MAGED4, MAGEF1, MAPRE1, MAPRE2, MARCKSL1, MBD1, MCM2, MCM3, MCM6, ME2, MEST, MSH2, MSH6, MTAP, MTHFD1, MTHFD2, MTMR4, MYL6B, NAE1, NARF, NASP, NCAM1, NCBP2, NDC80, NEK2, NELL1, NLK, NOL4, NONO, NOP56, NRCAM, NSD2, NUP107, OCRL, ORC6, PAFAH1B3, PARP2, PBK, PCMT1, PCNA, PCP4, PCSK1, PHC2, PLCG1, PNN, POLA1, POLE2, POU4F1, PPM1D, PPP1R8, PRELID3A, PRIM1, PRKD3, PRKRA, PSIP1, PTP4A3, PTPN12, PUM1, RACGAP1, RAD51AP1, RAD54L, RBBP7, RBBP8, RBP1, RECQL4, RFC2, RFC3, RFC4, RFC5, RGS16, RPA2, RPS21, RRM2, RSRC2, RTN1, RUNDC3A, SACS, SALL1, SCG5, SCML2, SF3B3, SFPQ, SGCE, SH3GL2, SHMT2, SINHCAF, SLC39A6, SMC1A, SMC2, SMS, SNAP25, SOX11, SOX4, SPAG5, SRM, SRSF1, SRSF10, SRSF2, SRSF7, SRSF9, SSRP1, STAG2, STK25, STMN1, SUMO3, SUPT16H, SYK, SYT1, TAF4, TCF12, TDG, TENT4A, THOC1, TIMELESS, TLK2, TMEFF1, TOP2A, TOPBP1, TRA2B, TRIM36, TRMT11, TROAP, TSN, TTK, TYMS, UBAP2, UBE2C, UBE2I, UBE2M, UBE2S, UCHL1, UNG, UPF3B, USP1, VBP1, VPS72, WASF1, XPO1, XRCC5, YBX1, YEATS4, YWHAQ, ZNF195, ZNF26, ZNF84, ZWINT
Column: 1752-0509-7-S5-S1-S3.xls-Table_S2-SSHN-Gene_information
Caption: refer to this network of 287 hubs as SCLC-specific hub network (SSHN) (Additional file **3**)  Additional file 3SCLC specific hub network signature (SSHN) gene information. This table shows expression values for 287 SSHN genes (identified by WGCNA analysis) across various datasets. RNAseq data shows comparisons of differential expression of SCLC versus normal lung and associated statistics such as p-value and false discovery rates (FDR). Shotgun proteomic data denotes the comparison of rate ratios (obtained from Shotgun data, see Materials and methods) of SCLC versus normal bronchiolar epithelium and SCLC versus normal alveolar epithelium. Note that a few hubs from the yellow and black module (high kMEyellow and kMEblack respectively) with high GS.SCLC and T-test statistic were also included in the SSHN. Shown in this table is only kMEblue. kMEblack and kMEyellow are shown in Additional file 2  Click here for file

Genes (270): ACAA2, ACLY, ACOT7, ACP1, AGO1, ALKBH1, APEX1, APLP1, APMAP, ASCL1, ASNS, ATP8A2, ATRX, B4GALT2, BAZ1B, BEX3, BRCA1, BRD3, BUB1, BUB1B, CACNA1A, CAMK2B, CASP8AP2, CBFA2T2, CBX1, CBX3, CBX5, CCNB1IP1, CCNB2, CCNE2, CDC20, CDC25A, CDC25B, CDC25C, CDC7, CDH2, CDK2, CDK2AP1, CDK4, CDK5R1, CDKN2A, CELSR3, CENPA, CENPE, CENPF, CHGB, CLDND1, CNOT7, COCH, COPS3, COTL1, COX7A2L, CPSF1, CSNK1E, CTPS1, CXADR, CXXC1, DBN1, DDX11, DEK, DHX9, DKC1, DLK1, DLL3, DMTF1, DTYMK, DUS1L, DVL3, EDC4, ENO2, ENOPH1, EPB41L3, ESPL1, EXOSC5, EZH2, FADS1, FANCA, FANCG, FBXO5, FEN1, FGF9, FKBP3, FMR1, FOXG1, FOXK2, FYN, FZD3, GDI1, GINS2, GLDC, GLMN, GMFB, GMNN, GNB1, GPSM2, GRP, GTPBP2, GUSB, H1-10, H2AZ1, HCFC1, HDAC2, HDAC4, HDGF, HDGFL3, HMGB3, HMGN2, HNRNPA2B1, HNRNPDL, HNRNPR, HOXB7, HS2ST1, IARS1, ID4, IFRD1, IL17RB, ILF2, INA, INSM1, ISL1, ITGB3BP, KHDRBS1, KIF11, KIF15, KIF2C, KIF4A, KIF5C, KPTN, LHX2, LMNB1, LSM2, LSM4, LSM7, MACROH2A1, MAD2L1, MAGED4, MAGEF1, MAPRE1, MAPRE2, MARCKSL1, MBD1, MCM2, MCM3, MCM6, ME2, MEST, MSH2, MSH6, MTAP, MTHFD1, MTHFD2, MTMR4, MYL6B, NARF, NASP, NCAM1, NCBP2, NDC80, NEK2, NELL1, NLK, NOL4, NONO, NRCAM, NSD2, NUP107, OCRL, PAFAH1B3, PARP2, PBK, PCMT1, PCNA, PCP4, PCSK1, PHC2, PLCG1, PNN, POLA1, POLE2, POU4F1, PPM1D, PPP1R8, PRELID3A, PRIM1, PRKD3, PRKRA, PSIP1, PTP4A3, PTPN12, PUM1, RACGAP1, RAD51AP1, RAD54L, RBBP7, RBBP8, RBP1, RECQL4, RFC2, RFC3, RFC4, RFC5, RGS16, RPA2, RPS21, RRM2, RSRC2, RTN1, SACS, SALL1, SCG5, SCML2, SF3B3, SFPQ, SGCE, SH3GL2, SHMT2, SINHCAF, SLC39A6, SMC1A, SMC2, SMS, SNAP25, SOX11, SOX4, SPAG5, SRM, SSRP1, STAG2, STK25, STMN1, SUMO3, SUPT16H, SYK, SYT1, TAF4, TCF12, TDG, THOC1, TIMELESS, TLK2, TMEFF1, TOP2A, TOPBP1, TRIM36, TRMT11, TROAP, TSN, TTK, TYMS, UBAP2, UBE2C, UBE2I, UBE2M, UBE2S, UCHL1, UNG, UPF3B, USP1, VBP1, VPS72, WASF1, XPO1, XRCC5, YBX1, YEATS4, YWHAQ, ZNF195, ZNF26, ZNF84, ZWINT
Column: 1752-0509-7-S5-S1-S3.xls-Table_S2-SSHN-Gene_Symbol

Genes (101): ACAA2, ACLY, ACOT7, ACP1, APEX1, ASNS, B4GALT2, BEX3, BRCA1, BUB1, BUB1B, CACNA1A, CAMK2B, CCNB2, CCNE2, CDC20, CDC25A, CDC25B, CDC25C, CDC7, CDK2, CDK4, CDKN2A, CNOT7, CSNK1E, CTPS1, DLL3, DTYMK, DVL3, EDC4, ENO2, ENOPH1, ESPL1, EXOSC5, FADS1, FBXO5, FEN1, FGF9, FYN, FZD3, GLDC, GUSB, HDAC2, LSM2, LSM4, LSM7, MAD2L1, MARCKSL1, MCM2, MCM3, MCM6, MSH2, MSH6, MTAP, MTHFD1, MTHFD2, NCAM1, NCBP2, NLK, OCRL, ORC6, PAFAH1B3, PARP2, PCNA, PLCG1, POLA1, POLE2, PPM1D, PRIM1, RAD54L, RFC2, RFC3, RFC4, RFC5, RPA2, RRM2, SF3B3, SHMT2, SMC1A, SMS, SRM, SRSF1, SRSF2, SRSF7, SRSF9, STAG2, STMN1, SYK, TDG, TENT4A, THOC1, TTK, TYMS, UBE2C, UBE2I, UBE2M, UBE2S, UNG, WASF1, XRCC5, YWHAQ
Column: 1752-0509-7-S5-S1-S5.xls-Table_S4_-_KEGG_enrichment-Gene_Symbol
Caption: revealed that SSHN is enriched for functional pathways summarized in Additional files 4 and **5**  Additional file 5SCLC specific hub network signature (SSHN) gene KEGG pathway enrichment analysis. This table shows the enriched Kyoto Encyclopedia of Genes and Genomes (KEGG) canonical pathways and genes within the SSHN contained within those categories. This enrichment analysis was performed using Webgestalt [33] as described in Materials and Methods. For each KEGG pathway, the first row lists the KEGG pathway name, and corresponding KEGG ID. The second row lists number of reference genes in the category (C), number of genes in the gene set and also in the category (O), expected number in the category (E), Ratio of enrichment (R), p value from hypergeometric test (rawP), and p value adjusted by the multiple test adjustment (adjP). Finally, genes in the pathway are listed. For each gene, the table lists the Gene symbol, and description  Click here for file

Genes (233): ACAA2, ACLY, ACOT7, ACP1, AGO1, ALKBH1, APEX1, APLP1, APMAP, ASCL1, ASNS, ATP8A2, ATRX, B4GALT2, BAZ1B, BRCA1, BUB1, BUB1B, CACNA1A, CAMK2B, CASP8AP2, CBFA2T2, CBX1, CBX3, CBX5, CCNB1IP1, CCNB2, CCNE2, CDC20, CDC25A, CDC25B, CDC25C, CDC7, CDH2, CDK2, CDK2AP1, CDK4, CDK5R1, CDKN2A, CELSR3, CENPA, CENPE, CENPF, CNOT7, CPSF1, CSNK1E, CTPS1, CXADR, CXXC1, DBN1, DDX11, DEK, DHX9, DKC1, DMTF1, DTYMK, DUS1L, DVL3, ENO2, ENOPH1, EPB41L3, ESPL1, EXOSC5, EZH2, FADS1, FANCA, FANCG, FBXO5, FEN1, FGF9, FKBP3, FOXG1, FOXK2, FYN, FZD3, GINS2, GLDC, GLMN, GMFB, GMNN, GNB1, GUSB, H1-10, H2AZ1, HCFC1, HDAC2, HDAC4, HDGF, HDGFL3, HMGN2, HNRNPA2B1, HNRNPDL, HNRNPR, HOXB7, HS2ST1, IARS1, ID4, ILF2, INA, INSM1, ISL1, ITGB3BP, KHDRBS1, KIF11, KIF15, KIF2C, KIF4A, KIF5C, KPTN, LHX2, LSM2, LSM4, LSM7, MACROH2A1, MAD2L1, MAPRE1, MAPRE2, MARCKSL1, MBD1, MCM2, MCM3, MCM6, ME2, MSH2, MSH6, MTAP, MTHFD1, MTHFD2, NASP, NCBP2, NDC80, NEK2, NLK, NONO, NRCAM, NSD2, OCRL, ORC6, PAFAH1B3, PARP2, PBK, PCMT1, PCNA, PCSK1, PLCG1, PNN, POLA1, POLE2, POU4F1, PPM1D, PPP1R8, PRIM1, PRKD3, PRKRA, PSIP1, PTP4A3, PTPN12, PUM1, RACGAP1, RAD51AP1, RAD54L, RBBP7, RBBP8, RBP1, RECQL4, RFC2, RFC3, RFC4, RFC5, RPA2, RPS21, RRM2, SACS, SALL1, SCG5, SCML2, SF3B3, SFPQ, SH3GL2, SHMT2, SMC1A, SMC2, SMS, SNAP25, SOX11, SOX4, SPAG5, SRM, SRSF1, SRSF2, SRSF7, SRSF9, SSRP1, STAG2, STK25, STMN1, SUMO3, SUPT16H, SYK, SYT1, TAF4, TCF12, TDG, TENT4A, THOC1, TIMELESS, TLK2, TOP2A, TOPBP1, TRMT11, TSN, TTK, TYMS, UBE2C, UBE2I, UBE2M, UBE2S, UCHL1, UNG, UPF3B, USP1, VBP1, VPS72, WASF1, XPO1, XRCC5, YBX1, YEATS4, YWHAQ, ZNF195, ZNF26, ZNF84, ZWINT
Column: 1752-0509-7-S5-S1-S4.xls-Table_S3-GO_enrichment-SSHN_Genes
Caption: Webgestalt [33] revealed that SSHN is enriched for functional pathways summarized in Additional files **4**  Additional file 4SCLC specific hub network signature (SSHN) gene Gene ontology (GO) enrichment analysis. This table shows the enriched GO biological processes and genes within the SSHN contained within those categories. This enrichment analysis was performed using Webgestalt [33] as described in Materials and Methods. For each GO biological process, the first row lists the process name, and corresponding GO ID. The second row lists number of reference genes in the category (C), number of genes in the gene set and also in the category (O), expected number in the category (E), Ratio of enrichment (R), p value from hypergeometric test (rawP), and p value adjusted by the multiple test adjustment (adjP). Finally, genes in the pathway are listed. For each gene, the table lists the Gene symbol, and description  Click here for file

Paper: PMC4029366
